Paper: PMC8534466
Source: Rummagene, which extracts columns of genes from supplementary tables. Genes are given as human symbols even where the study used another organism, and not in the table's order.

Column: diagnostics-11-01800.nxml--Gene
Caption: characterized by monoallelic rare sequence variants on ABCA4, ABCC6, IMPG, POC1B and RAX2 genes (**Table 1**)  List of rare sequence variants in IRD genes found in patient in heterozygous stateABCA4ABCC6IMPG1POC1BRAX2
Genes (5): ABCA4, ABCC6, IMPG1, POC1B, RAX2
